Paper: PMC3618314
Source: Rummagene, which extracts columns of genes from supplementary tables. Genes are given as human symbols even where the study used another organism, and not in the table's order.

Column: 1471-2164-14-113.nxml--ATR
Caption: patterns of CP related genes and grouped them into corresponding genotypes (Figure 4). In TGFΒ**3**  Unique TGFβ3−/− genes following the p1 patternp4p6p2p8p3
Genes (45): AMER1, ATRX, B3GAT3, B3GLCT, B9D1, BCOR, BMP2, BMP4, BMPER, BRAF, BRIP1, BUB1B, CANT1, CASR, CDC6, CDH1, CFC1, CHRNA1, CHRND, CHRNG, CHST14, CHSY1, COL11A1, COL11A2, COL9A2, COLEC11, COMT, CRLF1, DGCR2, DHCR24, DHODH, DIS3L2, DOK7, DYNC2H1, EFTUD2, EPHB2, ERBB2, ERCC5, ESCO2, FAM20C, FBN1, FGD1, FGF8, FGFR3, SMC1A

Column: 1471-2164-14-113.nxml--FLNB
Caption: patterns of CP related genes and grouped them into corresponding genotypes (Figure 4). In TGFΒ**3**  Unique TGFβ3−/− genes following the p1 patternp4p6p2p8p3
Genes (41): ANOS1, CILK1, FLVCR2, FRAS1, FREM2, FTO, G6PC3, GABRB3, GATA6, GCM2, GDF1, GDF6, GJA1, GJB2, GLI3, GPC3, GUSB, HPGD, HYAL1, HYLS1, IL1B, IL1RN, IRF1, KAT6B, KCNJ13, KIF22, KIF7, KLF6, KRAS, L1CAM, LMNA, LMX1B, LRP4, MAP2K1, MAP2K2, MASP1, MBTPS2, MED12, NECTIN1, SMAD3, SNX3

Column: 1471-2164-14-113.nxml--MEGF10
Caption: patterns of CP related genes and grouped them into corresponding genotypes (Figure 4). In TGFΒ**3**  Unique TGFβ3−/− genes following the p1 patternp4p6p2p8p3
Genes (43): MACF1, MID1, MKS1, MSX2, MTHFR, MUTYH, MYH3, NEB, NEK1, NIPBL, NKX2-5, NKX2-6, NSD1, OFD1, ORC1, OTX2, PAX3, PAX8, PEX2, PEX7, PHF8, PIGL, PIGV, PIK3CA, PLCB4, POLR1C, POLR1D, POMT1, POMT2, PORCN, PQBP1, PROKR2, PTCH1, PTEN, PTH, PTPN11, RAI1, RAPSN, RB1, RBM10, RECQL4, RIPK4, RPGRIP1L

Column: 1471-2164-14-113.nxml--RPL11
Caption: patterns of CP related genes and grouped them into corresponding genotypes (Figure 4). In TGFΒ**3**  Unique TGFβ3−/− genes following the p1 patternp4p6p2p8p3
Genes (43): CFAP57, EXT1, FBXW4, RPL5, RPS17, RPS19, RPS7, SALL4, SC5D, SCARF2, SEMA3E, SF3B4, SLC26A2, SLC35D1, SMOC1, SMS, SOX2, SPECC1L, SPINT2, SPTLC1, SRY, STRA6, TAB2, TBX15, TBX19, TBX4, TBX5, TCTN2, TMCO1, TMEM216, TMEM67, TRIM37, TWIST1, UBB, VCAN, WNT3, WNT5A, WNT7A, WT1, ZEB2, ZIC2, ZIC3, ZMPSTE24
